Paper: PMC8964082
Source: Rummagene, which extracts columns of genes from supplementary tables. Genes are given as human symbols even where the study used another organism, and not in the table's order.

Column: fcell-10-819044.nxml--Type
Caption: three types of proteins, including methyltransferases (writers), demethylases (erasers) and methylated reading proteins (readers) (**Table 1**)  Functional roles of m6A regulators in RNA metabolismm6A writerMETTL14WTAPMETTL16KIAA1429RBM15m6A eraserFTOm6A readerYTHDC2YTHDF2HNRNPA2B1YTHDF1YTHDF3IGF2BP1
Genes (12): YTHDF2, YTHDF1, YTHDC2, WTAP, YTHDF3, METTL14, METTL16, RBM15, IGF2BP1, HNRNPA2B1, VIRMA, FTO
